Paper: PMC9822106 (part 108 of 178)
Source: Rummagene, which extracts columns of genes from supplementary tables. Genes are given as human symbols even where the study used another organism, and not in the table's order.

Column: pcbi.1010761.s009.xlsx-Epi_GEMs-V3920
Genes (45): GASK1B, KRT1, DPY19L3, DGKH, TTC38, CLIP4, SLC25A37, ITGA5, SERF1A, WDR89, GOLPH3, PTP4A3, RRAGB, CADM1, SNRK, KANSL2, KRT5, TIA1, DUSP5, MEGF9, ZNF510, PIEZO1, RC3H1, SGK1, H3-5, CUX1, TNNT1, SRD5A3, TMF1, LRRC17, CTSO, TSPOAP1, MAML3, NEMP2, KLHL2, DDX39B, HSPB8, AHI1, ARHGEF37, ZBTB39, GIGYF1, IL3RA, GSR, AP3M2, LY6G5C

Column: pcbi.1010761.s009.xlsx-Epi_GEMs-V3921
Genes (43): CCL3, STEAP2, PSTPIP2, TRMT6, ESCO1, DENND1C, ARHGEF3, ZCCHC7, TCF20, SAXO6, ZNF641, JUNB, H1-4, TXN, YPEL4, RABL2A, TACC3, DCAF16, ZNF143, MYBL2, MBOAT7, ACACB, TNFAIP3, TTBK2, SERPINE2, EPM2AIP1, EPAS1, DLC1, NPIPB4, NPPC, MCOLN1, NINJ2, ZNF687, EID2B, THAP12, SIPA1L1, MFGE8, TNNT1, OLIG1, ZNF517, LAIR1, CREBBP, SLC16A7

Column: pcbi.1010761.s009.xlsx-Epi_GEMs-V3922
Genes (46): ZNF487, TRIOBP, USE1, GAS1, EPHA1, PPM1N, GIMAP7, PUS10, MON2, BCAS3, CCR7, PCED1A, ZEB1, PCSK1N, SCAMP1, ZSCAN16, TRAPPC11, AGO4, BICRAL, ATF5, DMTF1, PLA2G6, ZFAT, CWC22, PGAP3, ZNF569, FAM13A, CRY1, PGM2L1, KRT7, RAPGEF1, LPL, ARSB, MAVS, GFOD1, RUFY1, CMC1, ALPK1, VPS9D1, WDR83, PAQR8, GBA2, FASTKD5, CA5B, BICC1, CDK11B

Column: pcbi.1010761.s009.xlsx-Epi_GEMs-V3923
Genes (44): HEMK1, ZGLP1, KLK11, RRM2B, RHBDD1, NHERF2, TMEM229B, ACAT1, CRCT1, ABCB1, DDX60L, ISLR, SERTAD3, SMIM14, MPEG1, CHIT1, STX12, AGA, AFF1, TAB3, SAMD1, TAFA2, FBXO48, FOXN2, NLRP12, SFR1, SMARCD3, CCDC9, ZNF841, ZBTB14, CDC14A, MLLT6, DIDO1, ME2, BIRC3, ZNG1E, TMEM245, ORC2, MOB1B, ZNF92, C1orf174, CATSPER1, PTGIR, CMTR2

Column: pcbi.1010761.s009.xlsx-Epi_GEMs-V3924
Genes (44): RUBCNL, CAMTA2, HK2, PTPRS, RABL2A, VAMP1, PHLDB3, TBL1X, TIMP3, SYCE1L, NEIL1, GPR35, RASGRP3, HMBOX1, ZNF75A, OLFML3, MLLT6, ZNF461, WDR6, FAM110A, CCL7, TBC1D15, FAM193B, GATAD1, LEF1, COCH, DST, TENT4A, TUBB2A, CTSK, RPAP2, ST3GAL2, LRRC8B, PANK4, FHIP2A, RAB24, VCPKMT, USP20, CASC3, TRIM21, ZFP14, PDPK1, NPIPB15, RAPGEF6

Column: pcbi.1010761.s009.xlsx-Epi_GEMs-V3925
Genes (47): FEZ1, NPIPB15, ITGA9, CCNA2, TNFRSF25, ZNF589, C21orf91, SLC7A7, PARP12, HMGCR, KRI1, TSHZ3, ANKDD1A, PIK3CA, OSBPL7, UBE4A, PLAGL2, ITGA2, PPM1F, SPRR3, PIAS3, ZNF384, OAS3, RNF138, DNAJB4, NTNG2, PAFAH2, POC5, PHTF1, WDR37, TCAF2, ZMYM6, FIBIN, LGALS7B, CHI3L2, ITPR2, EZH1, GTPBP10, MNMIP1, FAAP100, MBTPS1, ZNF33A, ADAM12, CALHM2, KIAA0319L, CCNK, ZSCAN25

Column: pcbi.1010761.s009.xlsx-Epi_GEMs-V3926
Genes (43): AHCYL2, COL5A2, AXIN1, JCHAIN, DAGLB, MORN3, PALM, CHKB, ABL2, CEP135, ZNF287, FAM76B, MT1E, KLHDC1, STAMBPL1, DHX8, BCL9L, VIRMA, TBC1D9, ATP7A, CNOT10, JUN, RUFY1, DLG1, AGK, DYNLT2, UBR4, SEZ6, DOP1A, FCRL6, KAT6A, RXRB, SH2D1B, SAMD8, SIK3, TTC13, ARMC8, KCNE3, CCL18, ZCCHC8, SP140L, PRPF39, SHPRH

Column: pcbi.1010761.s009.xlsx-Epi_GEMs-V3927
Genes (46): FBXO48, BPIFB1, FEM1C, SETD5, IPCEF1, NFATC2IP, CDAN1, SSH1, ARHGEF9, FILIP1L, ZCCHC18, TIE1, SLC25A26, CCNA2, DENND11, ATG16L1, TNIK, SYT15, PHLDA1, PMEPA1, FBXO11, TRPM2, NISCH, SAMSN1, FRAT2, LCAT, RPS6KC1, ZNF525, DNAAF9, IFRD1, ASB8, DCAF1, ZNF439, RHPN1, MAST3, TMEM41B, CRTC2, KRABD2, FANCA, GKAP1, TRIM5, EBF1, KIAA0040, PPP2R2B, TCF20, MIA3

Column: pcbi.1010761.s009.xlsx-Epi_GEMs-V3928
Genes (43): XPO1, SLC2A4RG, RNASEL, THY1, ITPR1, LILRB3, ERRFI1, ARID3B, LY6G5C, MICAL3, CPPED1, LIG4, DZIP3, NVL, MSC, TGM1, N4BP3, EMILIN1, ACCS, CCDC174, PHF21A, DRAM1, CDKN2D, RNPC3, AKR1C1, INSIG1, SLF2, SPATA2L, KIAA0232, TAFA2, CCDC82, GABPB2, RINL, RAB13, ZBTB43, SMIM1, TMEM200A, IL17RA, SFXN3, FXYD3, VPS13C, CAMK1D, USP11

Column: pcbi.1010761.s009.xlsx-Epi_GEMs-V3929
Genes (41): CSAD, PPP3R1, BASP1, HELB, KLHL17, ZBTB39, GHRL, CEP162, ANK3, KCTD7, MMP25, ZNF540, OGT, EPHA2, FAM162B, RFX5, PIK3R1, CTHRC1, CXCR5, NOXA1, LIPA, KRTDAP, PELI1, KLHL20, H2AX, SPINT1, DOP1A, ZNF280D, SH2B2, PTPRN2, SLC38A7, ATP6V0A1, PPOX, ID4, LRBA, SOSTDC1, XPO6, CCR10, LRRC75A, MAST3, VMAC

Column: pcbi.1010761.s009.xlsx-Epi_GEMs-V3930
Genes (43): NT5C2, ZNF808, PCOLCE2, CCR7, FUT4, TBKBP1, SRGAP2, SPTBN1, ZNF566, PLEKHH2, APLN, C2orf76, BCAS3, SESN1, RIN2, ZNF277, AQP3, KIAA0040, FNDC3B, CKAP2, S100A6, RC3H1, SLC16A7, RNF111, PROSER3, LY6K, ITPRIP, CYBRD1, CLK2, CCNL2, AFF1, AGFG2, INO80D, APP, ZNF134, TPK1, STX12, DEPP1, VPS50, SCN1B, CCDC57, POLG, TTC32

Column: pcbi.1010761.s009.xlsx-Epi_GEMs-V3931
Genes (40): PCDH9, ANGPTL2, CARNS1, USPL1, HCFC1, CPA3, CYP2R1, SRRT, AKT3, SNRK, KLRD1, BHLHE40, ETFBKMT, WWP1, KLF2, LYST, SPRR2A, MRPL1, NOCT, EIF5AL1, NOSTRIN, PARP12, LMBRD2, DYNLL2, DOCK2, ASAP1, RPA4, TCF7L2, HCAR2, SCAF4, PLVAP, ACSM3, RGS1, AGR2, NBPF9, ZFC3H1, PABPC1L, SLITRK4, MIOS, S100PBP

Column: pcbi.1010761.s009.xlsx-Epi_GEMs-V3932
Genes (43): ACOT7, PLXNC1, CFAP410, GSAP, TRANK1, SLC14A1, KIF21B, TYMP, NTRK2, PPM1D, DUSP14, MRE11, FURIN, CDK5R1, SPRR2D, GCNT4, PFN2, BOD1L1, ZNF675, EML3, TLR10, ALKBH6, CABIN1, ZBTB44, HS3ST3B1, PPP2R5A, RIGI, SERINC2, GPATCH1, IFI6, TRIM73, RCBTB2, RBM34, TMEM170B, NOP9, PRKAR2A, SLC33A1, SNX30, IRAK4, ENDOV, DYRK2, ATG7, H2AZ1

Column: pcbi.1010761.s009.xlsx-Epi_GEMs-V3933
Genes (44): CREB3L2, ARHGEF9, AEBP1, REXO1, ALDOC, FBF1, ZXDC, ZNF181, DENND6B, CCDC136, PRKRIP1, ATF2, ANKRD27, OXNAD1, ITGB6, VPS13D, QTGAL, DGKH, PHF8, SGSH, ABR, GPATCH2L, SC5D, CSF2RB, HHEX, ZNF302, HERC5, MMRN1, SLC2A6, RFTN1, BRWD3, STAP1, TMEM164, CSAD, RBBP5, TMEM255B, HK2, PFKFB3, AHR, IL4I1, AK9, DCP1A, SHROOM4, CCR4

Column: pcbi.1010761.s009.xlsx-Epi_GEMs-V3934
Genes (45): PBXIP1, CWC22, ALDH1A1, CCL4, RAB27A, FCGR3A, IKBKE, AQR, CEMIP, TPRN, HGSNAT, CDKN1A, OCEL1, CNOT11, LAYN, TBK1, USP33, SERINC2, UBOX5, STRN4, KRT75, NFKBIA, CCL3, NR2C1, ASB7, CD69, EGFL6, CD96, SLC16A4, HERC3, BORCS5, STRADB, MSR1, AP1G2, AP1G1, GPR34, TCFL5, TFE3, DIO2, RETN, ZNF181, TIGD7, CDC42EP3, CTCF, TRIM46

Column: pcbi.1010761.s009.xlsx-Epi_GEMs-V3935
Genes (38): GRAMD4, PUM1, GCSAM, CHST2, CEBPD, SUSD6, BCAM, LRRC8B, TK1, CEACAM1, RPP21, CD70, RNGTT, ZNF606, MSR1, TREM1, CHML, P2RX7, DDX10, C2CD2L, C12orf76, PSME4, FDXACB1, B3GALT4, SLC24A4, GNS, NBPF14, FLOT2, EPCIP, INSR, KLC1, GPR27, TNFAIP6, KIR2DL4, ZGLP1, HOOK3, PDZD8, ZNF740

Column: pcbi.1010761.s009.xlsx-Epi_GEMs-V3936
Genes (42): ATP6V1E2, PARD6B, CEP250, PHC3, FNDC1, EFR3A, CYP1B1, SHC1, SLK, ARSD, NBAS, WDR44, TAB2, MYL1, FAM53C, CCL28, RARA, RCBTB1, FCF1, KRT15, AGAP4, EDN2, TNFRSF13C, ACSL6, EGLN1, PPM1N, KIF21B, TRIM73, JAK2, SETD1B, CAPG, THBD, SMPD1, SBNO1, GIMAP7, MEF2D, EMP1, PLCL1, SNX29, EGR2, CCDC7, ZNF571

Column: pcbi.1010761.s009.xlsx-Epi_GEMs-V3937
Genes (44): WNT10A, ZNF445, FAM199X, SLC27A3, LYST, MFAP4, FICD, RUNX1, CLDN5, CHM, ANGEL2, MRNIP, ZNF180, AGA, FBXW7, EXOC1, SNTB1, FUOM, COMP, SCG5, RGS2, CTSZ, LPL, GNA15, ZNF184, WBP2NL, PSAP, GDPD1, FGF7, XYLT2, ARL17A, MT1X, MSL1, EXD3, ZCWPW1, BRWD3, TRANK1, TIGD7, COL5A1, MFAP2, STK36, BTLA, R3HCC1L, MRPS24

Column: pcbi.1010761.s009.xlsx-Epi_GEMs-V3938
Genes (38): FAM13C, CHMP6, AGMAT, DIAPH2, SULT1A3, CEP78, S100A4, ZDHHC2, MT1M, INTS15, MSR1, KIDINS220, ZNF77, FEM1B, MGST1, NEO1, AKAP8, CRADD, SPN, MYO5A, NFYA, SPOPL, NCKAP5L, SLA, PRRC2A, SRGAP2, GPD1L, PRKD3, TRIM33, KDR, DIPK2A, SMC1A, ARHGEF37, ACER3, SYNE1, CD68, PCOLCE, OCEL1

Column: pcbi.1010761.s009.xlsx-Epi_GEMs-V3939
Genes (44): FEM1C, SLC20A1, PHTF2, CNOT11, SYNGR1, CCNA2, RABGEF1, NXPE3, STATH, ASF1A, SLC16A10, POFUT2, MIIP, HERC3, MMGT1, RETN, SH2D3A, ANXA3, ITGB6, FBXO42, HEY1, NEK5, MBD5, BAG5, ZNF836, LIPH, MMP1, SNX20, GARIN2, PGBD2, ARHGAP11B, RBM26, EAF2, FRAT1, HBA2, NRG1, STAT5A, CKS2, IRAG1, COL1A1, ZBTB48, NRIP1, ISG20L2, SHLD1

Column: pcbi.1010761.s009.xlsx-Epi_GEMs-V3940
Genes (44): UBXN7, HDAC7, TP53INP1, FBXO44, PPP1R3F, FILIP1L, IGF2, GPS2, PILRB, FAM13C, TNFSF15, CWC22, QTGAL, SPAST, ARSG, EEIG1, ZNF638, KDM3A, GNA13, MADD, DGLUCY, ATP13A3, CDK11A, ST3GAL5, ZBED4, GZMA, TMOD1, IL1R1, VPREB3, DGCR8, ACBD4, TRAFD1, RALGAPB, GPD1L, HAMP, TMED8, STEAP2, SH2D3C, KPNA2, PHKA2, DZIP3, HUS1B, EAF2, STARD9

Column: pcbi.1010761.s009.xlsx-Epi_GEMs-V3941
Genes (44): REXO1, RNASE6, PPP1R3E, SCN1B, DIS3, TTC33, MED16, NDE1, TENT4B, SERPINB8, USP49, DTNBP1, TRIM8, MYEF2, NUFIP2, COL12A1, MSLN, MLH3, TFDP2, GCNT2, SOS2, TBC1D5, ZNF281, RAB27B, ZNF385D, IL4R, ZNF350, SF3A1, ATR, CLMN, RGPD5, CIITA, ZNF654, IRS2, CAMK1, SDS, DGKQ, HIC2, TMEM100, RAPGEF6, NOTCH1, KAT6A, APOBEC3A, GRB10

Column: pcbi.1010761.s009.xlsx-Epi_GEMs-V3942
Genes (42): CAVIN3, POGK, GSTA1, ZBTB24, C1orf162, LAMP3, COA6, TUBGCP4, COQ10A, FAM8A1, MS4A1, TRAK2, KRT18, GCNT4, ANO6, SWSAP1, IFITM3, ZNF225, HOXD8, CYP27A1, TREM2, ARAP1, FAR2, TMEM200A, EMSY, SLC15A4, CCDC82, WDR5B, ACTB, GPRC5A, GALNT1, EGR3, BMI1, FCN1, ACOT7, MBOAT7, TNKS2, PPP1R3B, MAP2K6, RASSF4, MED1, PLIN2

Column: pcbi.1010761.s009.xlsx-Epi_GEMs-V3943
Genes (44): CCNK, ARHGEF3, CMPK2, ZC3H4, SMAD4, APOL1, DAPP1, SPINT2, GRAP, XRRA1, SLC26A2, CXorf38, TMEM120A, ICOS, TNF, STAG3, SPG11, CD28, CSF2, DEPDC5, CCNT1, LTBP4, HAUS3, DUSP2, UBE2Q1, ZNF529, ITGA10, ZNF76, SERPINB8, ZFPM1, DDX3Y, DENND4A, SLC30A7, FRYL, TACC3, DZIP3, TNFRSF8, RFWD3, GSR, LDLRAP1, ST8SIA1, MYO15B, SERPINB5, LILRA6

Column: pcbi.1010761.s009.xlsx-Epi_GEMs-V3944
Genes (43): STAC3, PBXIP1, ZNF302, DGKA, WNT10A, KCTD18, SPAST, NUP98, NSMAF, RAP1GAP2, CAMK1D, NEDD9, IL4R, ARHGAP18, DIP2B, UACA, ATXN3, RAD51D, RDH5, YPEL4, CNBD2, FCSK, DLG4, BBC3, CCP110, CHSY1, VSIG1, TRAF6, ANKRD49, EML3, CDC20, ZNF75D, KIF1B, DHX37, IRAK1, TTC32, THAP1, VPS37B, ARHGAP26, RBM41, CGRRF1, NPIPA1, RANBP2

Column: pcbi.1010761.s009.xlsx-Epi_GEMs-V3945
Genes (40): CCDC97, DBF4B, TMEM191B, TBC1D14, ZBTB37, METTL18, MEF2C, SLC1A7, BTLA, ZNF222, ZDHHC7, CD36, IGSF6, PPP1R35, TAF13, STRN3, HUWE1, S100A8, RIF1, COL3A1, MTMR1, CHN2, OSBPL11, PIGG, ZNF440, TMPRSS11A, DIDO1, PCYT2, COG3, POU2AF1, TTC13, CATSPER2, YOD1, GLCCI1, ETV6, KRABD2, ZNF41, HECTD4, ATR, PFKFB4

Column: pcbi.1010761.s009.xlsx-Epi_GEMs-V3946
Genes (47): CTCF, MMD, WWP2, G2E3, WASHC4, SLC35E1, MMP25, GPR68, ABL2, MBNL3, SLC25A44, RAMP1, REXO1, PELI2, PITPNM1, PDGFRA, FAM76A, RBM48, SMPDL3A, CD300E, ERGIC1, NBPF15, FBXW7, ATP10A, DIP2B, ESCO1, LRRC7, NDRG1, SPRTN, ARK2N, PPP1R3E, FGF7, APPL1, ZNF592, ECM2, CDS2, STRADB, MSLN, MYL5, NHSL2, TRAPPC2, CRY1, HGSNAT, PDP1, ZNF155, ADGRF1, DENND1B

Column: pcbi.1010761.s009.xlsx-Epi_GEMs-V3947
Genes (46): SLC25A35, PTPRN2, OLFML2A, LRRC27, SUPT6H, RCBTB2, GBA2, GRAMD1B, ZNF282, PRSS8, SMPDL3A, CLIC5, MTMR10, FLT1, ITM2C, SAMD10, ZXDC, G0S2, INTS1, LYPLAL1, POLR2M, PPP1R9B, NEU1, MRNIP, ANKRD35, SLC31A2, ACAA2, TIPARP, ZCCHC7, ZNF544, NFKB1, CLSTN1, ATOSA, NAA25, HEXD, TOP3B, PPIAL4G, ARAP2, TANGO2, ARSA, SUCO, MPP7, PTP4A3, FXYD1, NECAP1, STX11

Column: pcbi.1010761.s009.xlsx-Epi_GEMs-V3948
Genes (47): PPP3R1, NRAS, ABHD13, HSPH1, PHAF1, MAU2, ZNF248, ZNF829, RANGRF, ZNF546, ADRB2, TSC1, COL17A1, RABEP2, MEF2C, DLG4, XCL1, LCOR, MCM5, TBC1D2B, CD302, CCNB1, XPO1, CNOT9, MMP2, PDZK1IP1, LAMB3, TCFL5, ARID3B, HCFC2, TRIM58, CEP135, CCNB2, TOB1, PIGN, CYGB, FXYD1, APOBEC3D, GSE1, TMEM161B, FRAT1, MOAP1, LAMA3, TOR4A, CTC1, DTX3, GTSF1

Column: pcbi.1010761.s009.xlsx-Epi_GEMs-V3949
Genes (44): TMEM41B, CLK4, KLF2, PIGA, TVP23C, P2RX5, IL18R1, TFEB, CAPN12, ZFHX3, ZNFX1, RAB3D, TIE1, PACS1, CHN2, ZNF813, MMP17, HS3ST1, NBPF12, AKTIP, DDIT3, TBC1D19, MYLIP, HAS1, SEC24D, SLC25A53, SYMPK, ZSWIM8, FAM228B, FAR2, CSF3R, SRF, ACBD4, CHERP, SH2B2, EVI5L, ZBED2, CLDN7, AKR1B10, WDR5B, VPS39, NOTCH4, BAG3, DEGS2

Column: pcbi.1010761.s009.xlsx-Epi_GEMs-V3950
Genes (45): ZC3H10, IFFO1, TRAPPC11, CIDEB, BRSK1, HEATR5B, MCM9, ZNF646, NXF1, LDLRAD4, D2HGDH, GNAO1, MMP17, TBC1D9, EML4, ELMO1, ZNF831, GFOD1, PDGFRA, LPIN2, GALNT10, HIPK1, RHCG, PKIB, FAM174B, SKI, S1PR3, GPR82, GDPGP1, ZEB1, PATL2, INAFM1, LIMS2, INO80D, CTSB, RAB30, FBXW4, CEP135, SRGAP3, LRRC58, MAP3K8, TMEM161B, ETV6, ARIH2, SYNM

Column: pcbi.1010761.s009.xlsx-Epi_GEMs-V3951
Genes (43): ATOSB, STRADB, DNAAF2, CLEC4A, FANCB, KLHL24, SOD2, YPEL2, MPRIP, UTS2, ABHD5, ABHD18, PTGDR, CENPT, FAM111A, ACSF3, ADCY4, FOSB, HNRNPUL2, SMG5, R3HDM1, RNASE1, NRDE2, SLC16A6, ZNF487, H1-4, ZNF787, IGFBP5, TRIM25, MCEMP1, TMEM164, IL12RB2, NID1, CCDC80, F3, KCNMB3, ECM1, PNPT1, SIRT1, ARHGEF9, CDS2, ARHGAP24, NOXA1

Column: pcbi.1010761.s009.xlsx-Epi_GEMs-V3952
Genes (42): MICB, S1PR3, MS4A7, SERAC1, INPP4A, TSC2, MMP9, ZBTB24, RUFY1, LBH, SLC15A4, ZMYND11, NUP153, PHTF1, ZSCAN5A, ATAD2B, RASSF6, RRAGB, ZNF43, NBPF15, TAGLN, PDP2, PLXNB2, DNHD1, NECTIN4, RPGR, ATG14, AMIGO2, CPLX1, PARP10, KDM5C, ZIK1, SLC2A6, ATF3, ZNF480, MSH3, EVI5, C1S, FAM76A, GPRASP1, COX7A1, PTPRJ

Column: pcbi.1010761.s009.xlsx-Epi_GEMs-V3953
Genes (40): SMG6, APOOL, NSUN5, SGSH, RPS3, TNFRSF10A, CCRL2, HAS1, ACOT7, NRF1, DEPDC5, VCPIP1, NCOA3, GSTM3, CREM, MTF1, SC5D, KDM6A, MTERF2, CEP162, IL6, AREL1, ATOSB, PLK1, TTBK2, SNX14, TRMT10B, PIK3C2A, INO80B, ARSG, COL7A1, TACSTD2, AGFG1, MGLL, ZNF180, RDH13, C1S, KDM4B, SLC2A11, RAB27B

Column: pcbi.1010761.s009.xlsx-Epi_GEMs-V3954
Genes (43): VSIG1, RNF122, ASGR1, ERGIC1, CHERP, TBX1, LYPD3, CYB5D2, ALOX5AP, SERPINH1, RABL2B, SLC11A1, VTI1A, NUPR1, CLASP1, MLLT3, ZBTB24, IL13RA1, XPO4, GPR27, ANKRD36C, ANKRD17, ZBTB14, CCN5, ZSCAN12, RNF103, MSC, GEMIN7, TBCCD1, SERPINB8, JDP2, SLC5A3, RAB13, TLR6, MYEF2, ITGA4, C3orf62, KIDINS220, GSAP, TCAP, UMAD1, RORA, C1orf54

Column: pcbi.1010761.s009.xlsx-Epi_GEMs-V3955
Genes (41): ZNF865, PRRX1, CNNM3, C5orf22, CARD11, MMP19, SMCHD1, DENND5A, KMT5B, CPEB2, ABCD1, C12orf60, FUT7, OASL, ARMCX3, SLC38A7, SCRN2, TMEM107, CLASP1, ZNF26, CLASP2, TAS2R14, DPF3, HHEX, FNIP2, AP2B1, SLC39A8, RNF168, MAN2C1, BAG3, MT1H, CXCL11, TNFAIP3, ZNF875, RCBTB1, ATG9B, ZNF84, C3orf38, RCN3, XPC, TRIM35

Column: pcbi.1010761.s009.xlsx-Epi_GEMs-V3956
Genes (44): TRIM41, DIP2B, CCDC180, NEU1, NUP50, EPS8, MFSD8, ZXDC, PROSER3, TSLIG3B, TIPE1, TNC, COLGALT2, EGFL6, PLA2G6, SNX9, SIGLEC14, CHST15, NBPF15, RNF214, CAV1, UAP1, SEL1L, EOMES, TFPI2, TYW1B, RPS29, NOMO1, ELL2, DRAM1, ADIRF, TMC5, GZF1, ZNF726, ACAD8, SYK, TPP2, TLR4, LGALS9B, POLR2J2, MCAM, SFT2D2, TIAM1, ZFC3H1

Column: pcbi.1010761.s009.xlsx-Epi_GEMs-V3957
Genes (47): RNF169, NPEPL1, JCHAIN, TAF1, ESYT2, PLEKHA1, CASP10, PRKCH, SERPINB3, DOP1B, ISLR, ARHGEF2, LARP4B, CTBP2, UNK, USP18, MBTPS1, ZNF142, SYNC, DMTF1, BTAF1, PASK, GIMAP6, NCDN, LINS1, KRT78, ZNF426, PRPF3, BICD1, PRMT9, ZBTB22, ZNF275, ZNF770, ZNF552, NOTCH4, CHKB, PGBD4, TSHZ2, RIPOR2, TUT7, SECISBP2L, TMEM65, ZNF512, ZNF148, ING1, CCNT1, MSMB

Column: pcbi.1010761.s009.xlsx-Epi_GEMs-V3958
Genes (42): RABL2A, NQO1, ZC3H7A, PCLAF, VNN1, ADAMTS9, MAOB, CSKMT, ANKS3, ATM, ZNF841, C6orf132, IL13RA1, CCSAP, C1orf56, GPA33, GMFB, TRRAP, DDI2, LRRC27, CRCP, LRRC26, SLC25A30, TFDP2, PRDM1, LPCAT1, HAVCR2, PPP1R12B, FBLN7, CFH, LETM2, NAAA, COL15A1, TOP3B, MBD3, PMS1, EFNA1, RNF14, TPCN1, H2BC5, ZGLP1, ARHGAP35

Column: pcbi.1010761.s009.xlsx-Epi_GEMs-V3959
Genes (44): CEP126, TIRAP, SMKR1, SFR1, NREP, ZNF432, NR3C1, HERC3, STAT2, S100P, TRAPPC11, RHCG, TRIB1, KBTBD11, CLASP1, NPRL2, H2BC11, VSIG1, SOX4, SCAMP1, ANGPT2, LIMA1, ADIRF, AP3M2, FBXO44, MRTFB, PHF6, SLC1A7, FAABTP, DENND2C, BBC3, STC1, PGBD4, TNFRSF17, STS, GRIPAP1, HUWE1, UBLCP1, PIK3C2B, RBP7, G0S2, THUMPD1, SLCO2A1, IL6

Column: pcbi.1010761.s009.xlsx-Epi_GEMs-V3960
Genes (42): ZNF121, MTMR9, KPNA6, ULK1, GTF2IRD2, METTL15, EP400, SMOC2, RIPK2, CAPN12, POLR2M, ZNF680, KYAT1, ZNF785, MMP12, HCK, TSHZ3, NCALD, TSC1, MMP25, RBM43, RAB33A, ZSWIM4, PCYT2, PRPF39, KLF10, PDPK1, ARL11, BCKDHA, PHAF1, SOSTDC1, SMAD1, SOX18, FBXL5, APPL1, H2AZ1, CPNE7, ASXL1, ELMOD3, CLCN7, EXD3, CYRIA

Column: pcbi.1010761.s009.xlsx-Epi_GEMs-V3961
Genes (43): KPNA2, CPQ, STRBP, TTF1, YJU2B, AP4E1, CENPL, JSRP1, MROH8, PLB1, ASNSD1, KIAA2013, BPGM, TFE3, TTPAL, DDHD1, IRF7, RAD54L2, ARAP3, ZNF148, ASS1, AGL, CXCL17, NPL, CLEC4E, DDIT3, KLF11, ARHGAP35, OSBPL10, NINJ2, ZNF77, ITPRIPL1, HIP1, DCAKD, DTNBP1, C1orf174, FANCA, ZC3H12D, RAMP3, HERC5, DDX3Y, S1PR1, MMAA

Column: pcbi.1010761.s009.xlsx-Epi_GEMs-V3962
Genes (43): DDX60, CERT1, PGBD2, ZFYVE27, ATG2B, TAF1, C6orf47, ME2, GPATCH2L, OAS2, FANK1, POFUT4, PLCH2, MAP2K6, ECM2, C2orf42, ZKSCAN8, COL3A1, ATF3, TTC13, SMAD5, PPP1R12C, KLHDC10, PTAR1, SNX22, KIAA2013, FAM162B, SMPD1, CCDC14, ACKR1, RNF113A, RRM2, PIK3C3, KDR, CPNE5, ADGRE2, PBXIP1, ITGAM, ZFC3H1, MGP, ITGA2, R3HDM1, KANSL2

Column: pcbi.1010761.s009.xlsx-Epi_GEMs-V3963
Genes (45): ETV6, BLTP2, MTMR12, IL4I1, VPS18, OSGEPL1, BCL2L11, PRPF39, SYP, AP1S2, YJEFN3, L1TD1, POLK, MAPK8IP3, KLF2, NEIL1, CXCL6, FST, TTC13, RRAD, LAG3, CACNA2D4, RIPK2, EIF5A2, MXRA8, ATF3, KIF5C, SDCBP2, MKLN1, NCF2, AOC1, AGK, SPRTN, PCNX4, COP1, PPP2R5E, MTMR3, FABP4, STAB1, MAP1LC3A, KRT19, SLFN12, HOXB4, DCP1B, CXorf65

Column: pcbi.1010761.s009.xlsx-Epi_GEMs-V3964
Genes (40): ARL4C, ZNF554, SERTAD2, CHST2, TATDN2, SLC16A6, TTC32, AKT3, SERPINH1, KMO, MAPK11, ATP1B3, PLXDC2, EGFL7, PLAUR, PHKG2, IL9R, ZBTB21, GJA4, CCR6, DPYD, TMEM229B, EPS8, CYB5R5, SRBD1, AP4B1, CCDC170, TIPE1, RBM45, INTS3, ZNF461, BCL2L1, CA11, TBC1D9, MMS22L, SLC51A, CTCF, ARK2N, GOLGA7B, ZNF844

Column: pcbi.1010761.s009.xlsx-Epi_GEMs-V3965
Genes (46): KCTD20, DOT1L, PRKACA, ZNF786, SLC4A8, RPRD1B, STMN3, CST6, DSC2, PHLDA1, HAS2, GMIP, FOXO4, CTSL, CTBS, RNF44, MSH3, BIRC5, OTUD1, KSR1, RNF214, KRT13, PIM2, COL14A1, KCNJ8, IRAG1, GJA1, CACNB1, TGFBR3, SLC38A7, HAUS2, CNNM3, ZNF256, SCAF8, CXCL10, METTL18, PRR12, NAALADL1, GALNT1, HSPA2, RASGRP3, LYSMD3, TMEM182, ADGRF5, BAHD1, PIKFYVE

Column: pcbi.1010761.s009.xlsx-Epi_GEMs-V3966
Genes (44): IL1A, CYB561D2, NEDD9, ACSS2, H2AC6, TBC1D14, ZNF611, TRIM11, MMP10, IL6ST, ZNF484, EMILIN2, ARIH2, NOTCH4, IKZF5, ARHGEF15, CWF19L2, THBS1, HIVEP2, UBOX5, L3MBTL3, FASTKD5, IVL, KDM5D, PTER, TPK1, GCLC, ZNF281, GPR68, GIMAP6, AGO4, PCOLCE, COL3A1, CRADD, USF1, PAQR7, B3GNT7, ZNF568, RIC8B, CLDN15, PYGO2, RAB27B, ZNF839, TCP11L2

Column: pcbi.1010761.s009.xlsx-Epi_GEMs-V3967
Genes (42): ZNF821, PPP1R15B, H3C10, PXDN, ATP9B, KLHL20, BACH2, CLMN, ICA1L, ZNF585B, CENPC, ISLR, TIMP1, GCC1, NFX1, FAM193B, MID1IP1, PHAF1, GRHL1, MPHOSPH9, DBT, BRF1, TIFA, CRKL, KRT7, ARHGAP17, BIRC5, BEX2, EPB41, GALNT10, SNX18, CD300A, TBC1D14, PPM1A, TRIM59, ABCG1, XPC, CDKN2D, H1-2, CLK4, ZNF707, MCF2L2

Column: pcbi.1010761.s009.xlsx-Epi_GEMs-V3968
Genes (42): MGA, HPGDS, GBA2, BHLHE40, FAM13C, SLC25A24, LETM2, PDE4A, TGFBI, CA5B, ZNF775, EREG, PEX39, CNTRL, ING3, PAQR6, DKK1, ARK2N, PAXBP1, MAFB, MYBL1, ELMO2, DGLUCY, ELN, RPRD1B, SERPINB4, AGGF1, ZFYVE27, IFI44, ZNF121, C1GALT1, TMEM176B, STAT2, ZNF280B, CLDN4, FLOT2, AASDH, SMCR8, MRTFB, NUDT7, RC3H2, SLC1A7

Column: pcbi.1010761.s009.xlsx-Epi_GEMs-V3969
Genes (38): CSF3, IGSF8, ZNF597, DSP, ZBTB10, DCN, TTC31, IFRD1, ZNF626, ERO1A, KIAA1958, UBXN7, STXBP2, SNRNP48, HMBOX1, B3GAT2, SYNC, SLC25A20, CERK, PDK4, TTC39B, RC3H2, FGF4, POFUT4, OGG1, TRMT10B, CFH, PLTP, ZNF587, SLC6A6, TPP2, C2CD5, SOS1, SGTB, RGS16, C1orf162, SLFN13, SAMSN1

Column: pcbi.1010761.s009.xlsx-Epi_GEMs-V3970
Genes (37): CENPV, EDRF1, SPG11, ZBTB24, SEC16A, METTL15, ZNF529, MMP17, ICA1, PARD6B, RHOJ, WDR73, STX16, WDR44, HARBI1, MYCL, SFN, GSTA1, PTPN22, USP47, NRG1, RAPGEF2, SETD1A, SFXN3, EXOG, ATR, PKIG, WDR27, ATP6V0A1, DNAJC16, WDR37, SLC38A12, HSPBAP1, NCR1, GBP5, USP53, NFIB

Column: pcbi.1010761.s009.xlsx-Epi_GEMs-V3971
Genes (45): ACSL1, PITPNC1, ATP11B, ZNF48, SF3B3, PDE12, MCM7, TFCP2, APOBEC3C, CACUL1, TNFRSF1B, PRR14L, TRAPPC14, SPATA13, PLCB2, EBLN2, LYNX1, EHF, DGKH, ZNF100, SPINK2, PITX1, NCOR2, ZBTB4, ARHGAP1, FXYD6, MGST1, PANK4, RRM2, CSKMT, ZNF529, OSBPL5, CREBZF, ZBTB44, KBTBD11, KLHL17, NEK4, MMP14, ATP6V1E2, TMTC1, CLSTN1, TRIM14, EMILIN2, VWA5A, ADAMTS4

Column: pcbi.1010761.s009.xlsx-Epi_GEMs-V3972
Genes (44): SWAP70, METTL8, WWP1, TRIM4, EHF, SLC10A7, KDM5D, COG5, CD7, ZNF211, PDS5B, TBC1D9, CXCL14, STAG1, PTPN9, NUDT17, MEGF9, ZNF813, NLRP1, MTMR12, ASNS, ST8SIA1, KIAA1958, GJB2, KIAA0586, GSAP, MAN2A2, CRKL, ATF5, SEMA3A, ALS2, EEF1G, RAD51B, AP1S3, ACSL4, CCR7, KLRF1, RNF130, SIRAL2, AP5Z1, SH3BP2, SNAPC4, HEG1, GCSAM

Column: pcbi.1010761.s009.xlsx-Epi_GEMs-V3973
Genes (42): ADGRL2, SARM1, TDO2, DGKD, ENO2, CATSPER2, PPP3CB, IL36G, DNAJB4, KLHL18, ZNF212, KAT6B, YPEL1, HEMK1, BCL2L1, NUP58, TUG1, PCSK5, CLEC4E, CAPN15, TIFA, MAP7D3, TTN, TUBGCP5, PLCG1, RNF122, CEP250, ACSS1, RP9, FCHSD2, NFE2L3, MOSPD2, RBM27, CISH, GOLGA8Q, TAPBPL, OXNAD1, KIF21B, IQSEC1, PITPNM2, CDKN1A, CCDC71L

Column: pcbi.1010761.s009.xlsx-Epi_GEMs-V3974
Genes (42): HENMT1, RAB4B, FANCB, ASPN, COCH, SOCS7, PMAIP1, AIF1, CLNK, MYADM, FST, APBB3, TNFSF4, TNC, ITPR2, SYNE2, SLC51A, TRIM33, ITGA2, YBEY, ATP6V1E2, LRP3, DENND5A, DNAJC5, EED, GDPD5, U2AF1L4, TSC1, ZNF540, SP1, MTUS1, SLF2, TAF4, RPRD1A, TOPORS, ZNF121, MBTD1, METTL22, PITPNM1, CXorf38, FZD3, MAFK

Column: pcbi.1010761.s009.xlsx-Epi_GEMs-V3975
Genes (41): PPP2R5E, TP53I11, PGPEP1, ALOX5AP, ZNF264, MIEF1, MYH11, TTLL4, ZNF678, APOM, CDADC1, TMEM168, RAB20, IFIT2, TTC12, EVI5L, AASDH, BTBD7, ATXN1L, NIBAN1, MTERF2, MAML1, ZNF410, PLVAP, CSTF2T, HYCC1, GBP5, ME2, PCMTD2, H6PD, HOPX, ABCA7, SARM1, PHKA2, LPCAT2, NOL9, APOL2, SAXO6, TRIM73, PHC2, PAPOLG

Column: pcbi.1010761.s009.xlsx-Epi_GEMs-V3976
Genes (42): ALPK1, ZNF420, PRRC2A, NUAK2, NCF1, TRMT10C, TMEM88, HSH2D, ECHDC2, PARP12, SPMIP8, USP7, BCL2A1, NINJ2, SDR39U1, WDR54, ZNF280D, IGSF8, MDFIC, AP3S2, KLHL21, KIF13B, HPS4, MIA3, ZNF678, SMAD5, SLF1, GPX2, CA9, OMA1, TTLL4, FAM219B, ELMOD3, ST6GALNAC3, SGMS1, DMXL2, DAPL1, PGAP1, SLC23A2, OGG1, SLC35E2B, KDM4B

Column: pcbi.1010761.s009.xlsx-Epi_GEMs-V3977
Genes (45): NUFIP2, SLAMF6, DAPL1, ELN, CTSB, ARSG, LYST, NAA40, ZBTB37, CDC20, CNTNAP3B, RIPOR2, SETD1B, ZNF587, HPSE, ATP5MGL, KDM2B, LAIR2, SBF1, KIAA1958, BCL3, ARMCX4, GPHRB, SVIL, PPFIBP1, MED17, DHX38, RUNX1, ADAMTS2, DKK1, JAML, LPGAT1, MSLN, ZMAT1, XCL1, CCL5, TMCO6, CDKN1C, PLAU, MNMIP1, CD300A, ARHGAP35, ZNF577, FOXJ3, HELZ2

Column: pcbi.1010761.s009.xlsx-Epi_GEMs-V3978
Genes (44): EDEM3, ARPIN, EAF1, TNFRSF8, TXNRD1, RBM14, LILRA2, OBI1, PDE4A, DNAJA4, ZNF526, FCER1G, NR5A2, WWTR1, DAGLB, IRGQ, PRR4, DUSP23, ADAT1, NPIPB5, SLC25A40, IL1RAP, KCNN4, RRAD, F8A1, TMEM63A, DENND1A, PPP1R12C, MAP2K6, ANKZF1, RC3H1, SUPT20H, PRKCH, ZNF200, RIMKLB, CCL18, SNX29, ZC3H8, CAV1, GOLM2, IL32, KLHL20, TMEM229B, KIF19

Column: pcbi.1010761.s009.xlsx-Epi_GEMs-V3979
Genes (38): COG5, ACOT7, MARCKS, RABGAP1, C19orf47, ZNF253, VPS37B, MTMR4, CPVL, HENMT1, ZNF267, TCFL5, RDH13, HK2, G0S2, AP1S3, SENP6, NR3C1, CFAP20, INTS3, GNG11, KLHL6, GPRIN3, RFXAP, CHFR, DENND3, ZNF419, TAF6L, MLLT3, RABGEF1, FAM91A1, YJU2B, ZNF41, MYO7A, TTC33, HTRA1, CYP24A1, FAM53C

Column: pcbi.1010761.s009.xlsx-Epi_GEMs-V3980
Genes (44): E2F3, SH3BP2, ZNF891, TRMT10C, RNF111, LETMD1, ATAD2B, KLHL25, DMTF1, FAM117B, ZNF432, ARAP2, B3GNT7, RASSF3, METTL22, CLEC4D, CAPN7, SYNJ1, MMP7, SWT1, KLHL9, DDI2, DGKE, SENP5, CD209, RHOBTB3, SELP, PXYLP1, DLL4, TMEM209, N4BP3, GNG8, CHI3L2, VWA5A, CEP295, FBXW8, PIDD1, TCF7L2, SEMA3B, CUTC, TLE1, NLRP3, ORMDL3, BCDIN3D

Column: pcbi.1010761.s009.xlsx-Epi_GEMs-V3981
Genes (45): RAD51B, TSLIG3C, PIGA, VPS45, STAG3, ATF5, DPP8, HILPDA, LRP1, ZBTB7B, KHDC4, JAZF1, DENND2C, PAQR3, TSLIG2, STAM2, ALOX5AP, ZNF844, KCTD12, IFIT2, CYP3A5, VPS33B, SOCS3, SUSD6, CXCL11, ZFP90, PDGFRL, BLTP3B, CD96, RLN2, TRABD2A, ACOT4, RGP1, CEBPD, CDK5R1, TNFSF10, GLT1D1, ASF1A, HERC2, CXCL10, PDE12, NLRC5, TNFSF14, SLC16A6, ETV1

Column: pcbi.1010761.s009.xlsx-Epi_GEMs-V3982
Genes (44): ZSWIM4, SLC2A4RG, NLRC5, SLC2A11, SFXN3, KRT7, MAP4K4, NHERF2, HDAC7, LIF, BACE2, P2RY11, NMUR1, RNFT1, RAP1GAP2, MFSD8, MAP3K10, SPARC, ING3, TRMT10C, SHISAL2A, ST8SIA1, YTHDC2, CXCL10, POFUT2, TBKBP1, RNF157, ENO3, NR1D2, WBP2NL, CYB5R5, NEK5, NUPR1, KLF8, SERPINB8, APOOL, CLMB, RIC8B, E2F3, DENND4B, NUFIP2, ZNF682, ANAPC1, SRGAP3

Column: pcbi.1010761.s009.xlsx-Epi_GEMs-V3983
Genes (44): MPPE1, NAPB, RAB3GAP2, SLC60A2, H6PD, HIPK3, SMAD1, CTSO, TMTC1, DHX57, BLNK, METAP1D, ZNF687, WASHC2C, ZFP91, NR4A1, GTPBP1, NOXA1, FAM228B, S1PR5, MYO1F, BGN, ISG15, ATR, UBR5, ZNF703, GPD1L, CD38, DPP4, UBA7, UPF3B, ZSWIM8, SAMD9, AHI1, NAIP, TMEM170B, UCHL1, CDK19, SELL, ZFP90, CD79B, IFIT1, CCSAP, IFT38

Column: pcbi.1010761.s009.xlsx-Epi_GEMs-V3984
Genes (47): TRIM66, VPS54, COX4I2, LRRC28, TAPBPL, RAB4B, CRY1, TRMT6, MAPK8IP3, TANGO2, RGS16, SLX4, FSAF1, ITGB6, DPT, HIP1R, FLVCR2, KLF5, ARID2, CSGALNACT1, PLPP1, PHAF1, LRRC26, SMCO4, LIPT2, TIPARP, PITPNM2, ST8SIA4, THBS1, STRIP1, MYO15B, CCL3, DAPK1, STXBP4, NHSL2, MPZL3, KRT80, ZCCHC2, ANKRD37, CMTM8, DUSP4, PRMT2IP, CLIC3, CCL2, MEOX1, GABARAP, RNFT1

Column: pcbi.1010761.s009.xlsx-Epi_GEMs-V3985
Genes (45): GRAP, AHI1, ZNF611, TBC1D24, CLCA4, AUTS2, NCDN, KRT81, RAD9A, MICU2, XYLT2, TBKBP1, LAG3, MKI67, CYB5D1, ZNF770, TIMP2, PITPNM2, UBE2W, SRGAP2B, RBM10, MXRA8, TAPBPL, PGPEP1, CCL2, DHX34, SENP5, PLCB2, NREP, CDKN1C, CES1, DIPK2A, ZNF251, RARRES1, DUOX2, SKIC2, ZNF669, ARHGEF15, FKBP11, FPR1, TNPO3, TNFRSF18, BMPR2, IFITM10, ATG2B

Column: pcbi.1010761.s009.xlsx-Epi_GEMs-V3986
Genes (44): ATG16L1, GCC1, IPMK, POGK, ADNP2, GEMIN7, SIPA1L1, RNF170, LYSMD3, MMP1, MSRB1, NR4A3, SF3A1, AKTIP, JARID2, FNDC3A, GMPR, TTYH3, GOLGA8B, BTLA, SGSM2, AXIN1, TAS2R4, ZBTB7B, DGAT2, ZNF564, AUTS2, XAB2, CARD11, UBAP1L, MANBA, COQ7, ZCCHC3, GDPD1, KLF7, LRP1, ACAT1, CD83, SRGAP2, PLEKHA1, EPHB6, PIGG, H3C10, CPPED1

Column: pcbi.1010761.s009.xlsx-Epi_GEMs-V3987
Genes (44): THUMPD1, DCAF8, SLC8A1, BORCS5, SNX14, PLIN2, ZBTB10, FXYD7, BCL2L14, CCL7, ADNP2, ITM2C, XPC, LILRB3, PTGIR, EXOC6, LMTK3, ATG16L1, NGDN, CENPF, MYL1, MX2, CWC22, MAFF, NPAT, UBXN11, TOP2A, RPS6KA3, GATAD1, EGFL6, DBF4B, IL12RB2, KIF13B, PPP1R3D, LMNA, RARA, TCEAL9, RALGDS, CPLX1, UBXN7, DLG4, HYCC2, KMO, NDRG2

Column: pcbi.1010761.s009.xlsx-Epi_GEMs-V3988
Genes (40): PIK3R3, TAF6L, RHOQ, ICAM1, C2CD5, AKR1C3, LSR, TUBE1, FAM13A, FIG4, CD79A, TSPAN4, GALNT1, THADA, KDM3B, MAP1LC3A, MMP17, RPS3A, IGF2, MYLIP, GPRASP1, MAML2, ZHX2, CCL4L2, SLC9A6, RXRA, SCPEP1, CRTC2, TMC5, SMAD9, PANK4, GOLGA7B, ACYP2, SOX9, CHSY1, SNX22, TMEM158, UBE2C, PTAR1, PTGDS

Column: pcbi.1010761.s009.xlsx-Epi_GEMs-V3989
Genes (43): AKAP10, SLC9A6, LMOD3, BDKRB2, AP5M1, SEC16A, SPATA20, SLC7A7, NAA40, TMEM181, VPS37B, CD7, MYSM1, C1QC, CLEC12A, CYP3A5, RB1, P2RX1, SGIP1, KMT2D, ACRBP, WWP2, ADCY4, ARAP2, ERCC5, TRAPPC11, TNFSF13B, KLF16, ODAPH, ARSB, CCR2, ATXN1L, GGA3, ALPK1, NHERF2, ZFP30, VPS13C, CAPN7, NPLOC4, H3-5, FBXO44, MCM3, TFRC

Column: pcbi.1010761.s009.xlsx-Epi_GEMs-V3990
Genes (42): HSPA1A, ZC3H6, NRGN, ZNF333, PSTPIP2, METTL17, CLMB, GPX1, TAF13, TRAPPC10, FAM117B, PPP1R10, TRIM5, PRKCH, KRT5, NSUN5, GABPA, OCLN, ABCA5, TASOR2, SPINK5, IVL, SH2D3C, PRKCQ, APH1B, H2AC6, TXNRD1, CCL8, ARMC2, CBL, TNIP3, TMEM170A, LIX1L, OAS1, GGA2, PPM1L, IL1R1, BCAS3, NEMP2, ARID1B, ITGAX, TGM1

Column: pcbi.1010761.s009.xlsx-Epi_GEMs-V3991
Genes (44): LRRC8B, IPO8, RNF125, RAB5B, PLPP1, SS18L1, FAS, TMEM168, CYP4V2, TAMALIN, SWSAP1, IQCB1, FBLN2, SLCO4A1, IL1B, ASTE1, CAPRIN2, SSX2IP, ENO3, DGLUCY, H4C5, CES2, ZC3H18, MTM1, AP1G2, DAPK2, SOX17, SERPINB13, CEP135, MRTFB, C12orf60, ALS2, PHAF1, WHRN, CDK19, SYNM, ATP6V0A2, CDKN3, SLC24A1, UBE2Q1, TCF7, SPOP, SLC35A1, AP5B1

Column: pcbi.1010761.s009.xlsx-Epi_GEMs-V3992
Genes (38): PDE9A, POC1B, ZNF14, LRBA, UBR2, SLC36A1, OSGEPL1, TAF4, NAIF1, CD209, SMIM5, RAPGEF3, CDC42EP4, DCAF15, SCLT1, NPHP3, KLF8, SMAD7, STEAP4, FOLR3, ANKRD22, KCTD21, ST8SIA4, TTC21B, FBXO9, S100A16, SMIM1, PABIR3, HIGD1B, CHD3, CBX4, PDK1, RNF144B, PLEKHG2, ELF4, APBA2, BRICD5, SS18L1

Column: pcbi.1010761.s009.xlsx-Epi_GEMs-V3993
Genes (43): KRTDAP, SH2D1A, CYB5R1, ABCC10, HEY1, RRP12, STIM2, CP, PROSER3, USP9X, SPIN4, COQ10A, TAOK1, APC, VPS41, CCDC88A, RPAP1, RALGDS, ZNF567, GRAMD4, STRADA, FANK1, WASHC4, CRLF3, ZNF461, NAIF1, LMBR1L, TRIM33, BTK, RFX1, BORCS5, ATAD2B, LARP4B, MARF1, TNFRSF10A, TP53INP1, BLNK, RHOJ, PGD, LMOD3, DDX60L, GDF15, FBLN5

Column: pcbi.1010761.s009.xlsx-Epi_GEMs-V3994
Genes (44): S100P, ARHGAP27, TMEM229B, U2AF1, COL17A1, ANKRD17, PLBD1, ID4, GAS1, NOTCH4, TUBGCP5, USPL1, UVSSA, ELK3, TAF3, PPP4R3B, ZFPM1, ANAPC1, NACC2, UBA1, TGFB3, C6orf136, CCR4, NCBP3, ETV7, CDK12, CMTR2, SLFN12L, HMBOX1, RBM10, SGMS1, ZNF677, SLC35E2B, C3, RAP2C, IGHMBP2, CCNG2, RGS16, TMEM161B, POU5F2, SH2B3, CPD, ZFYVE26, MSH3

Column: pcbi.1010761.s009.xlsx-Epi_GEMs-V3995
Genes (43): SPTLC2, GRK3, UBQLN2, HIP1, FAM8A1, WWTR1, STRN, PCMTD2, ANKRD36C, RLN1, C2, POLR3E, FAM24B, TRIM8, STYX, FZD10, NKAPD1, SDR39U1, PHKB, CLDN1, NR4A3, TMTC2, ARRDC4, PRSS22, COXFA4L3, EML4, ZFYVE26, NACA2, TTL, FAM219B, ITGA9, TYW5, RHOJ, GZMB, SHROOM1, TNFRSF12A, RAB21, CYP1B1, GTF3C1, NRAS, ZMYM5, FGL2, CRY1

Column: pcbi.1010761.s009.xlsx-Epi_GEMs-V3996
Genes (47): TRMO, SUSD1, TRAPPC8, DDI2, SNED1, TFDP2, SMURF2, DGKQ, MRPL10, CEP295, PAQR8, FGL2, ZNF784, ADH7, SLC38A12, MAGT1, TRIM23, SLC16A7, RUNDC1, CXCL8, SYNJ2BP, AMPD3, DIRAS3, ZNF527, ANKRD44, TUBB2B, ERMAP, VPS8, SNTB1, HAS2, CXCL17, NFYA, SLAMF6, PHF3, APOD, FUT8, TMEM62, CD177, RNF38, WHRN, MPZL3, FIZ1, SLK, ZNF786, H2BC5, DIPK2A, PRKCD
